Paper: PMC5308645
Source: Rummagene, which extracts columns of genes from supplementary tables. Genes are given as human symbols even where the study used another organism, and not in the table's order.

Column: oncotarget-07-61199.nxml--Gene
Caption: to GAPDH, respectively. The expression level of target genes was determined by using Biosystems 7**3**  qRT-PCR conditions and primer sequences for analysis of gene expressionFUT1FUT2FUT3FUT4FUT5FUT6FUT7FUT8FUT9FUT10FUT11POFUT1POFUT2GAPDH
Genes (14): POFUT3 GAPDH POFUT4 FUT9 POFUT2 FUT5 POFUT1 FUT7 FUT6 FUT1 FUT4 FUT2 FUT3 FUT8
